Paper: PMC12263826
Gene lists read by software from the paper's tables and supplementary files (Rummagene). Names were converted to human gene symbols, whatever the organism studied; row order is not kept.

Column: 41598_2025_Article_8945.nxml-Table_1-Name
Genes (20): ASPN BGN CD274 COL1A2 COMP CSF1 CSF1R CXCL10 FCGR3B FMOD FN1 HCK ICAM1 ITGA5 MMP2 PDGFRB PPARG SPP1 TAGLN TEK
